Paper: PMC5850943
Gene lists read by software from the paper's tables and supplementary files (Rummagene). Names were converted to human gene symbols, whatever the organism studied; row order is not kept.

Column: 12859_2018_Article_2035.nxml--Gene_name
Caption: Table **9**  Signature overlaps among methodsCLEC10AGPR15B3GALT2CDKN1CDSC2LRRN3AHRRTMEM163PID1FSTL1P2RY6PTGFRNST6GALNAC1SASH1RGL1SEMA6BCTTNBP2F2R
Genes (14): AHRR, B3GALT2, CDKN1C, CLEC10A, DSC2, FSTL1, GPR15, LRRN3, P2RY6, PID1, PTGFRN, SASH1, ST6GALNAC1, TMEM163

Column: 12859_2018_Article_2035.nxml--Gene
Caption: Table **9**  Signature overlaps among methodsCLEC10AGPR15B3GALT2CDKN1CDSC2LRRN3AHRRTMEM163PID1FSTL1P2RY6PTGFRNST6GALNAC1SASH1RGL1SEMA6BCTTNBP2F2R
Genes (18): AHRR, B3GALT2, CDKN1C, CLEC10A, CTTNBP2, DSC2, F2R, FSTL1, GPR15, LRRN3, P2RY6, PID1, PTGFRN, RGL1, SASH1, SEMA6B, ST6GALNAC1, TMEM163
